Paper: PMC6886494
Gene lists read by software from the paper's tables and supplementary files (Rummagene). Names were converted to human gene symbols, whatever the organism studied; row order is not kept.

Column: Table_2.DOCX-0-Gene_Symbol
Caption: proteins exhibited lists of protein partners which were significantly enriched in common demyelination-associated proteins (**Data Supplement 2**)  Click here for additional data file
Genes (7): CLDN11 CNP MAG MBP MOBP MOG PLP1

Column: Table_2.DOCX-1-Unnamed_0; fimmu-10-02704.nxml--Gene_symbol
Caption: proteins exhibited lists of protein partners which were significantly enriched in common demyelination-associated proteins (**Data Supplement 2**)  Click here for additional data file
Genes (20): BRCA1 CTNNB1 CUL3 CUL7 CYLD EGFR ESR2 HSP90AA1 HSPA4 HSPA8 MCM2 NTRK1 PRKN RNF4 SQSTM1 TP53 TRAF6 UBC YWHAQ YWHAZ

Column: Table_4.XLSX-Gene_list_3-LIST_OF_GENES_CODING_FOR_PARENT_PROTEINS_FROM_WHICH_DERIVE_HLA_DR15-BINDNG_ENDOGENOUS_PEPTIDES_IN_HUMAN_B-CELLS
Caption: 0.62% (22 out of 3523) of the whole genes coding for such parent proteins (**Data Supplement 4**)  Click here for additional data file
Genes (702): A2ML1 ABCC1 ABCC4 ABCD3 ABCE1 ABHD13 ABHD17B ABRACL ACAT1 ACP2 ACTA2 ACTB ACTG1 ACTR2 ACTR3 ADAM10 ADAM17 ADAM19 ADAM22 ADAM9 ADGRE5 ADH5 ADIPOR1 AGRN AHCYL1 AHCYL2 AK4 AKNA ALCAM ALDOA ALG11 ANKRD33B ANKRD44 ANO6 ANTXR2 ANXA7 APH1B APOB APP ARF6 ARFIP1 ARHGEF1 ARL8B ARSA ASAH1 ATIC ATP10D ATP11C ATP13A3 ATP1A1 ATP1B3 ATP2B1 ATP2C1 ATP5F1A ATP5F1B ATP5ME ATP5MG ATP5PF ATP6AP1 ATP6V0C ATP6V1D ATP6V1G1 ATP7A ATP8A1 ATP9A ATRAID ATRN ATXN2L B2M B3GNT2 B3GNT9 B4GALT1 BAZ2A BCL2L1 BDH2 BLVRA BMPR2 BNIP3 BST2 BTLA C16orf54 C4B C4B_2 CAB39 CALCOCO2 CALM1 CALM2 CALM3 CALR CAMP CAPG CAPN1 CAT CCL22 CCR7 CCS CCT4 CD151 CD1D CD2 CD22 CD226 CD37 CD4 CD46 CD48 CD58 CD63 CD74 CD82 CD84 CD99 CDON CERK CFL1 CGREF1 CHIC2 CHST10 CHST11 CLCA2 CLCN3 CLCN5 CLCN6 CLEC4C CLP1 CLSTN1 CLSTN3 CLTA CLTC CNDP2 CNNM3 CNNM4 CNP COCH COMT COPE CORO1C COX5B COX6B1 COX7C COX8A CPD CR2 CRTAP CSGALNACT2 CSNK1D CSNK1G1 CSNK1G3 CTBS CTSA CTSB CTSC CTSH CTSS CTSZ CUEDC2 CUTA CYB561A3 CYBB CYFIP2 DAG1 DAGLB DAP3 DAPP1 DBI DCD DDB1 DDOST DDX1 DDX20 DENND11 DHCR24 DHX9 DNAJC13 DNASE2 DNM1L DNPEP DOCK2 DPYSL4 DSE DSG2 DTX2 DYNC1LI1 E2F1 ECE1 EEF1B2 EEF1G EEF2 EFCAB5 EHD1 EIF1 EIF4G2 EMSY ENO1 ENO2 ENPP4 ENTPD1 ENTPD6 EPG5 EPHB1 ERAP1 ERLIN2 ERO1A ERP44 ERVFC1 ESD ETFB EXTL2 EXTL3 F11R F2 F2R FAU FCER2 FCGR2B FCMR FCRLA FGL2 FKBP4 FLG FLOT1 FRRS1 FSCN1 FTL FUBP3 FUCA1 FUT8 FXYD5 GABARAP GABARAPL2 GAK GALK1 GALNT1 GALNT10 GANAB GAPDH GBA1 GBE1 GBP2 GCNT2 GDI1 GDI2 GGH GGT1 GGT7 GHITM GLA GLB1 GLG1 GLT8D1 GNA13 GNB1 GNPTAB GNPTG GOLGA7 GOLM1 GORASP2 GOT1 GPR132 GPR15 GPR183 GPS1 GSTP1 GTPBP2 GUCA2A GUSB GXYLT1 H1-2 H1-3 H1-4 H1-5 HBA1 HBA2 HBD HCAR2 HEXB HGS HLA-A HLA-B HLA-C HLA-DQA1 HLA-DRA HLA-DRB1 HLA-DRB4 HLA-E HLA-F HM13 HPRT1 HPS3 HSP90AA1 HSP90AB1 HSP90B1 HSPA13 HSPA1L HSPA4L HSPA5 HSPA8 HSPA9 HSPE1 HVCN1 ICAM1 ICAM2 ICOSLG IFNAR1 IFNAR2 IFNGR1 IFNGR2 IGF2R IGSF8 IKBKE IL10 IL10RB IL18R1 IL21R IL27RA IL2RG IL4I1 INSR ISG15 IST1 ITCH ITGA4 ITGAL ITGAX ITGB1 ITGB2 ITIH2 ITM2A ITM2B ITM2C JAK1 JAM2 KCNN3 KIAA1328 KIDINS220 KPNA3 KRAS KRT10 LAMP1 LAMP2 LAMP3 LAMTOR3 LAPTM4A LAPTM5 LCP1 LDHA LDHAL6A LDHB LDLR LDLRAD4 LFNG LGALS9 LGMN LGR4 LILRB1 LILRB4 LIPA LIPG LMAN1 LMAN2 LNPEP LPAR5 LRP10 LRP12 LRRC8C LSM8 LSR LTA LTF LUM LY75 LYN MAN1A1 MAN2A1 MAN2B1 MAN2B2 MANEA MANEAL MAP1LC3B MAPT MBTPS1 MCM5 MCOLN2 MDH1 MDH2 MFNG MGAT1 MGAT3 MGAT5 MGLL MGRN1 MGST1 MIA2 MIF MPEG1 MPZL1 MS4A1 MTHFD1 MTMR4 MX1 MYDGF MYH9 NAGLU NAXD NBEAL1 NBR1 NCOA4 NCSTN NDC1 NDFIP1 NDRG3 NEDD4L NEK9 NEU1 NFKB2 NIPA2 NOMO2 NOP56 NPC1 NPLOC4 NRCAM NUCB1 NUCB2 NUDT9 NUP210 OAS2 P2RY10 P4HA1 P4HB PAICS PAK1 PAK2 PARP4 PARP9 PCBP2 PCDHGC3 PCNX3 PCSK7 PDCL PDIA3 PDIA4 PDIA5 PDIA6 PDXDC1 PDXK PEBP1 PFN1 PGK1 PGS1 PI4K2A PI4K2B PIK3R1 PKM PLCG2 PLD1 PLD3 PLEKHG3 PLOD1 PLOD3 PML PNP POTEI POU2AF1 PPA1 PPIA PPIB PPP2R1A PPT1 PRCP PRDX1 PRKAR1A PRKAR1B PRKCSH PSAP PSEN1 PSEN2 PSMC5 PSMD13 PSMD14 PSMD2 PSME1 PTBP1 PTPRA PTPRC PTPRCAP PTPRS PTRH2 PZP QSOX1 QSOX2 RAB10 RAB14 RAB1A RAB1B RAB30 RAB5A RAB5B RAB5C RAB7A RALA RALB RAP1A RELT RIGI RNF13 RNF149 RNF213 RPL10 RPL13 RPL14 RPL17 RPL21 RPL22 RPL24 RPL30 RPL31 RPL35A RPL38 RPL4 RPL6 RPLP2 RPS11 RPS17 RPS19 RPS2 RPS21 RPS24 RPS26 RPS29 RPS3 RTL8A RWDD1 RXYLT1 RYK S100A7 S100A8 SACM1L SCAMP2 SCAMP3 SCARB1 SCARB2 SCPEP1 SDCBP SDF4 SEC23A SEC24A SEC24C SELENOI SEMA4A SEMA4B SEMA4C SEMA4D SEMA7A SERPINI1 SH2D7 SH3BGRL3 SH3PXD2A SIGLEC5 SIRPA SIT1 SLAMF1 SLAMF6 SLC12A2 SLC12A4 SLC12A5 SLC12A6 SLC16A9 SLC19A1 SLC1A1 SLC1A5 SLC25A46 SLC25A5 SLC25A6 SLC2A5 SLC37A3 SLC38A1 SLC38A2 SLC39A1 SLC3A2 SLC43A2 SLC43A3 SLC44A2 SLC4A7 SLC5A3 SLC71A2 SLC7A5 SLC9A1 SLC9A6 SLC9A8 SLIRP SMARCC1 SMARCC2 SMC2 SMPD1 SNAP23 SNRPD2 SNRPF SNX1 SNX8 SORL1 SORT1 SPCS2 SPNS1 SQSTM1 SRC SRP14 ST6GAL1 ST8SIA4 STAM STAM2 STAT1 STC2 STEAP3 STMN1 STUB1 STX12 STX6 STX7 STX8 SULF2 SUSD6 SYAP1 SYK SYNCRIP SYNGR2 TAF10 TAGLN2 TAP2 TAX1BP1 TBC1D25 TBK1 TFRC TGFB1 TGFBR1 TGFBR3 TGOLN2 TIMP1 TKT TLR7 TLR9 TM9SF1 TM9SF2 TMC6 TMEM127 TMEM131 TMEM144 TMEM165 TMEM168 TMEM192 TMEM200A TMEM248 TMEM59 TMEM63A TMSB10 TNC TNF TNFAIP3 TNFRSF10B TNFRSF19 TNFSF10 TNFSF9 TNIP1 TNIP2 TOR1B TPP1 TPT1 TRAF1 TRAF3 TRPM2 TSG101 TTYH3 TUBA1B TUBA1C TUBB TUBB2A TXNDC15 UBA1 UBE2L6 UBQLN1 UBQLN4 UGCG USO1 USP5 UST UXS1 VAMP7 VASP VCAM1 VPS13C VPS35 WDR1 WWP2 XIRP2 XPR1 XYLT1 XYLT2 YBX1 YIPF3 ZDHHC20 ZFYVE21 ZMAT2 ZNF429

Column: Table_1.xlsx-PRKN-Relevant_SQSTM1_interactors_gene_symbol
Caption: common neurodegeneration-associated proteins were demonstrated via robust low throughput biochemical approaches as detailed in **Data Supplement 1**  Click here for additional data file
Genes (18): APP ATXN2 FUS GBA1 HNRNPA1 LRRK2 MAPT MATR3 OPTN PARK7 PINK1 SNCA SQSTM1 TARDBP TUBA4A UCHL1 VCP VPS35

Column: Table_1.xlsx-SQSTM1-Relevant_SQSTM1_interactors_gene_symbol
Caption: common neurodegeneration-associated proteins were demonstrated via robust low throughput biochemical approaches as detailed in **Data Supplement 1**  Click here for additional data file
Genes (12): CHMP2B FUS HTT LRRK2 MAPT OPTN PARK7 PRKN SNCA TARDBP TBK1 VCP

Column: Table_1.xlsx-TRAF6-Relevant_TRAF6_interactors_gene_symbol
Caption: common neurodegeneration-associated proteins were demonstrated via robust low throughput biochemical approaches as detailed in **Data Supplement 1**  Click here for additional data file
Genes (18): APP FUS HNRNPA1 HSPA4 HTT MAPT MATR3 PARK7 PFN1 PINK1 PSEN1 PSEN2 SMN1 SNCA SQSTM1 TBK1 UCHL1 VCP
